Paper: PMC6736719
Gene lists read by software from the paper's tables and supplementary files (Rummagene). Names were converted to human gene symbols, whatever the organism studied; row order is not kept.

Column: v1.xml-TABLE_3-Unnamed_0
Genes (38): ARHGEF39, CHRDL2, CISH, CNMD, DCST2, DCTN5, DDX59, DRD4, EMG1, FAHD1, GCNT1, GP9, GTF3C6, HAAO, HPDL, HS6ST2, KLHL30, LDHB, LETM2, LYRM7, MAK16, MAN2A2, MARCKS, MB21D2, NXF3, OR10A5, OXCT2, PAGE2, PARN, PITX2, PLA2G2F, RAB41, SMIM30, SS18L2, TAF4B, TOMM20, TRMT61B, VAPA

Column: v1.xml-TABLE_4-Unnamed_0
Genes (31): ACSL5, ARMCX2, ARSH, ATP13A2, ATP5F1A, ATRIP, CAVIN2, DLL4, ELFN1, EZH2, GAS2, GOLGA7B, HEPHL1, HEXA, LCN2, MCAM, MSH6, NLRC4, NPB, OR10C1, PAPOLG, PLK5, PSMD7, SDF2, SDF4, SLC4A10, SLC9A8, SNX3, SPRYD7, TMEM97, TSPO
